Paper: PMC11994405
Source: Rummagene, which extracts columns of genes from supplementary tables. Genes are given as human symbols even where the study used another organism, and not in the table's order.

Column: main.nxml-Table_1-Gene_name
Genes (7): APCDD1L, BIVM-ERCC5, CFH, CMPK2, NAV2, POF1B, RSAD2
